Gene lists read by software from the paper's tables and supplementary files (Rummagene). Names were converted to human gene symbols, whatever the organism studied; row order is not kept.

Genes (7): STX2, HLA-DMB, NFKB1, TLR5, LRRN3, NREP, SLC26A8
Column: 41598_2020_80158_MOESM2_ESM.xlsx-Supplementary_Table_S6-Supplementary_Table_S6_Significant_genes_among_current_smokers_according_to_smoking_intensity_in_minimally-adjusted_models
Caption: these tests as potential confounders and adjusted for these in further models (Supplementary Table **S1**)  Supplementary Tables

Genes (5): NFKB1, HLA-DMB, LRRN3, STX2, NREP
Column: 41598_2020_80158_MOESM2_ESM.xlsx-Supplementary_Table_S7-Supplementary_Table_S7_Significant_genes_among_current_smokers_according_to_pack-years_in_minimally-adjusted_models
Caption: these tests as potential confounders and adjusted for these in further models (Supplementary Table **S1**)  Supplementary Tables

Paper: PMC7803754
